Paper: PMC8331202
Source: Rummagene, which extracts columns of genes from supplementary tables. Genes are given as human symbols even where the study used another organism, and not in the table's order.

Column: ndt-17-2489.nxml--Gene_Names
Caption: Green and a LightCycler 480 detection system (Roche, USA). The primers are shown in **Table 1**  Primer Sequences Used for RT-PCRGAPDHRHSP70HIF-1αEPOJAK2BaxBcl-2STAT5
Genes (5): BCL2 EPO GAPDH HSPA1A JAK2
